Paper: PMC9541305
Source: Rummagene, which extracts columns of genes from supplementary tables. Genes are given as human symbols even where the study used another organism, and not in the table's order.

Column: DOM-24-1565-s001.docx-0-Gene
Caption: genetic form of LD (83%). The genes and variants involved are provided in Table **S1**  TABLE S1 Pathogenic gene variants responsible for lipodystrophy in the studied patients TABLE S2 Treatment modalities and adverse events TABLE S3 Anthropometric and metabolic parameters during metreleptin therapy in all patients (n = 47) FIGURE S1 Diagram showing the different metabolic responses to short‐term metreleptin therapy in patients with PLD TABLE S4 Metabolic results in patients switched from metreleptin to GLP‐1 analogue therapy (n = 7)  Click here for additional data file
Genes (5): BSCL2 INSR LMNA PLIN1 PPARG
